Source: Rummagene, which extracts columns of genes from supplementary tables. Genes are given as human symbols even where the study used another organism, and not in the table's order.

Genes (93): ABCB1, ACHE, ADAM17, ADORA1, ADORA2A, ADORA2B, ADORA3, ALDH2, ALPL, AURKA, AURKB, BACE1, BCHE, CASP2, CASP3, CASP7, CASP9, CDK1, CDK2, CDK8, CDK9, CHRM4, CMA1, CPT1A, CSF1R, CSNK1D, CTSB, CTSL, DGAT2, DYRK1A, EGFR, FASN, FLT3, GPR139, GRK2, GSK3B, HSD11B1, HTR2A, IDO1, IGF1R, IKBKB, IRAK4, ITK, KDR, LRRK2, MAPK1, MAPK14, MAPK3, MAPK8, MET, METAP2, MGAT2, MKNK1, MKNK2, MMP1, MMP13, MMP9, MTNR1A, MTNR1B, NQO2, OGT, P2RX7, PARP1, PASK, PDE10A, PDE3A, PDE3B, PDE5A, PDE7A, PDGFRB, PIK3CA, PIK3CB, PIK3CD, PIK3CG, PLK1, PPARG, PRKCA, PRKCB, PRKCG, PTAFR, PTGS1, ROCK1, ROCK2, RPS6KA1, RPS6KB1, SIRT1, SIRT2, SIRT3, SLC27A4, TRHR, TRPM8, TRPV1, TTK
Column: 13018_2025_5863_MOESM1_ESM.xlsx-SwissTargetPrediction-Unnamed_1

Genes (1477): AAAS, AAMP, AARS2, ABAT, ABCB1, ABCC6, ACAD9, ACAN, ACE, ACKR3, ACO2, ACP5, ACTA2, ACTC1, ACTG1, ACTN4, ACVR1, ACVR1B, ACVR2A, ACVR2B, ADA, ADA2, ADAM10, ADAM17, ADAM8, ADAMTS1, ADAMTS12, ADAMTS14, ADAMTS15, ADAMTS17, ADAMTS3, ADAMTS4, ADAMTS5, ADAMTS6, ADAMTS7, ADAMTSL1, ADAMTSL2, ADAR, ADAT3, ADCY5, ADCY6, ADGRG6, ADH1B, ADIPOQ, ADSL, AFG3L2, AGER, AGK, AGO1, AGO2, AGTR2, AHSG, AIRE, AKR1A1, AKT1, AKT2, AKT3, ALB, ALDH2, ALPL, AMBN, AMBP, AMBRA1, AMELX, AMELY, AMPD2, ANAPC2, ANGPT2, ANGPTL2, ANGPTL4, ANGPTL8, ANKFY1, ANKH, ANXA5, APEX1, APLN, APLNR, APOA4, APOE, APTX, AQP1, AQP2, AQP3, AQP5, AR, ARF4, ARHGAP24, ARID1A, ARL8B, ARSJ, ARVCF, ASB11, ASB2, ASB3, ASIC1, ASIC2, ASIC3, ASPN, ATF3, ATF5, ATG5, ATG7, ATM, ATP2B1, ATP5F1B, ATP5MF, ATP6V1B1, ATP7A, ATRIP, ATXN1, ATXN10, ATXN7, B2M, B3GALT6, B3GAT3, B4GALT7, BAG6, BAX, BAZ1B, BBC3, BCL11B, BCL2, BCL2L11, BCL9, BCS1L, BDNF, BGLAP, BGN, BHLHE40, BID, BIRC5, BLM, BMP10, BMP2, BMP4, BMP6, BMP7, BMPR1B, BMPR2, BNIP3, BPNT2, BRD4, BRD7, BTD, BTK, BTRC, BUD23, C1QTNF3, CA12, CA3, CABP2, CACNA1A, CACNA1C, CACNA1S, CALB2, CALCA, CALM2, CALML6, CALN1, CAMK2B, CAMK4, CAND1, CANT1, CAPN1, CAPN2, CARM1, CASP1, CASP3, CASP8, CASP9, CASR, CAST, CAT, CAV1, CBS, CBX4, CCDC85C, CCL11, CCL2, CCL20, CCL25, CCL3, CCL4, CCL5, CCL7, CCN2, CCN5, CCNB1, CCND1, CCR1, CCR2, CCR6, CD164, CD19, CD24, CD27, CD2AP, CD34, CD36, CD4, CD40LG, CD44, CD63, CD68, CD74, CD79A, CD8A, CDC20, CDC42, CDC45, CDH1, CDH13, CDH2, CDH4, CDK8, CDKN1A, CDKN1B, CDKN2A, CDT1, CDYL, CEBPB, CENPP, CEP97, CERK, CETN2, CFC1, CFH, CHAD, CHD4, CHD7, CHD8, CHEK2, CHI3L1, CHKA, CHPF, CHPF2, CHRNA3, CHRNA5, CHST11, CHST12, CHST14, CHST15, CHST3, CHST5, CHST6, CHST7, CHSY1, CHSY3, CIAO1, CILP, CKB, CKM, CKMT1B, CKMT2, CLASP1, CLCN7, CLDN5, CLDN7, CLEC11A, CLEC12A, CLEC3A, CLEC3B, CLIP4, CLTCL1, CMKLR1, CNMD, CNNM4, CNR2, CNTN2, CNTN4, CNTNAP2, COG4, COL10A1, COL11A1, COL11A2, COL14A1, COL1A1, COL1A2, COL2A1, COL3A1, COL4A3, COL5A1, COL5A2, COL6A1, COL6A2, COL6A3, COL9A1, COL9A2, COL9A3, COMMD1, COMP, COMT, COPS8, COQ2, COQ4, COQ6, COQ8A, COQ8B, COQ9, CORO2B, CORT, COX10, COX15, COX5A, CPOX, CRB2, CREB1, CRELD1, CRELD2, CRKL, CRLF1, CRP, CS, CSF1, CSF1R, CSF2, CSGALNACT1, CSGALNACT2, CSMD1, CSNK1E, CSPG4, CTBP1, CTBP2, CTNNB1, CTSD, CTSG, CTSK, CTSL, CUL4A, CUL4B, CXCL10, CXCL12, CXCL16, CXCL6, CXCL8, CXCL9, CXCR1, CXCR2, CXCR3, CXCR4, CXCR6, CYCS, CYFIP1, CYP26A1, CYP2U1, DAP, DAPK1, DARS2, DBH, DCAF6, DCC, DCN, DCT, DCUN1D2, DDAH1, DDB1, DDB2, DDIT3, DDIT4, DDX3X, DEF6, DEFB123, DERL1, DERL2, DES, DGCR2, DGCR6, DGCR6L, DGCR8, DGUOK, DICER1, DISC1, DKC1, DLG4, DLL3, DLL4, DLX3, DLX5, DNA2, DNAH8, DNM1, DNM1L, DNM2, DNMT3B, DOCK8, DOK7, DPP6, DPT, DRD2, DROSHA, DSC2, DSPP, DUSP1, DUSP6, DVL1, DVL3, DYM, EARS2, ECHS1, EDN1, EEF1D, EFEMP2, EFNB2, EGF, EGFR, EGLN3, EGR1, EHMT1, EHMT2, EIF2AK3, EIF3A, EIF3B, EIF4A3, ELN, EMP1, ENAM, ENG, ENPP1, ENTPD1, EP300, EPAS1, EPHA4, ERAP1, ERAP2, ERBB2, ERCC1, ERCC2, ERCC3, ERCC6, ERCC8, ERG, ERN1, ERRFI1, ESR1, ESR2, ESS2, ETFDH, ETHE1, EWSR1, EXT1, EXT2, EXTL1, EXTL2, EXTL3, EYA1, EYS, EZH2, F2RL1, F9, FABP1, FADD, FAF1, FAH, FAM111A, FAM20A, FAM20B, FANCC, FANCL, FAS, FASLG, FASN, FAT4, FBLN1, FBLN2, FBLN5, FBN1, FBN2, FBP2, FBXL15, FBXL4, FBXW5, FCGR2A, FCGR3A, FEM1B, FEN1, FGF10, FGF14, FGF17, FGF18, FGF2, FGF20, FGF22, FGF3, FGF4, FGF7, FGF8, FGFR1, FGFR2, FGFR3, FIG4, FKBP5, FLNA, FLNB, FLT1, FMOD, FMR1, FN1, FOS, FOXC1, FOXC2, FOXE3, FOXF2, FOXG1, FOXI3, FOXN1, FOXO1, FOXO3, FOXO6, FOXP3, FRMPD1, FRS2, FRY, FSTL1, FTO, FXN, FXR1, FXR2, G3BP1, GAD1, GAL, GALNS, GALR2, GAP43, GAS1, GAS2, GATA3, GATA4, GATA5, GATA6, GBX2, GCH1, GCM2, GDF2, GDF5, GDF6, GFAP, GGCX, GHR, GINS2, GJA5, GLB1, GLMN, GMPS, GNB1L, GNB5, GNPTAB, GON7, GP1BB, GPATCH2L, GPC1, GPC3, GPC6, GPER1, GPI, GPM6A, GPS1, GPT, GPX4, GPX7, GRB2, GREM1, GRIA1, GRIN1, GRM1, GRN, GRWD1, GSC2, GSDMC, GSK3A, GSK3B, GSN, GSR, GTF2B, GUCA1B, GZF1, H2BC13, H2BC21, H3-3B, H3-4, H3-5, H3-7, H3C12, H3C13, HAND2, HAPLN1, HBP1, HCLS1, HDAC4, HEY2, HGD, HGF, HIF1A, HIPK2, HIRA, HIRIP3, HLA-B, HLA-DQB1, HLA-DRB1, HMGB1, HMGN1, HMOX1, HMX1, HMX3, HNF1A, HOXB1, HOXB13, HP, HPSE, HPSE2, HRAS, HRK, HS2ST1, HSF1, HSP90B1, HSPA1A, HSPA8, HSPB2, HSPD1, HSPG2, HTRA1, HYAL1, HYAL2, HYAL3, IAPP, IBSP, ICAM1, IDUA, IFNA1, IFNG, IFT57, IGF1, IGF1R, IGFBP2, IGFBP4, IGFBP5, IGFBP6, IHH, IKBKG, IKZF1, IL10, IL11RA, IL12A, IL12B, IL12RB2, IL13, IL13RA2, IL15, IL17A, IL17B, IL17RA, IL18, IL18R1, IL18RAP, IL1A, IL1B, IL1R1, IL1R2, IL1RAPL2, IL1RN, IL2, IL21, IL23A, IL23R, IL2RA, IL2RG, IL32, IL33R, IL36R, IL37, IL38, IL3RA, IL4, IL4R, IL5, IL5RA, IL6, IL6R, IL7, IMMT, INCENP, INF2, INS, INTS8, IPO9, IQANK1, ISL1, ITGA1, ITGA11, ITGA2, ITGA5, ITGA6, ITGAM, ITGAV, ITGB1, ITGBL1, ITLN1, JAG1, JAK3, JMJD1C, JUN, JUND, KANSL1, KAT5, KAT6A, KCNB1, KCNC3, KCNK1, KCNK2, KCNN2, KCTD13, KCTD19, KDM2A, KDM2B, KDM3A, KDM5B, KDM7A, KEAP1, KIAA1217, KIF21A, KIF22, KIF27, KLF10, KLF5, KLHL3, KLK10, KLK3, KLK4, KMT2D, KPNA1, KRT18, KRT19, KRT4, KRT5, KRT7, KRT8, LACTB, LAGE3, LAMA5, LAMB1, LAMP1, LAPTM4A, LARS2, LBX1, LCA5, LEP, LEPR, LGALS1, LGALS3, LIF, LIG1, LIMK1, LMNA, LMX1B, LOXL3, LRBA, LRP12, LRPPRC, LRR1, LRRK1, LRRK2, LRTOMT, LSM2, LTA, LTBP1, LTBP2, LTBP3, LUM, LZTR1, MADD, MAG, MAGEA1, MAML1, MAP1LC3A, MAP1LC3B, MAP2K1, MAP2K2, MAP3K3, MAP3K5, MAP3K7, MAP3K9, MAPK1, MAPK14, MAPK3, MAPK7, MAPK8, MAT1A, MATN1, MATN3, MBD2, MBD3L5, MBL2, MC1R, MCAM, MCCC1, MCM4, MCOLN1, MDC1, MDFI, MECOM, MECP2, MED1, MED13L, MED15, MEF2C, MEOX1, MET, METTL14, METTL3, MFAP2, MFAP5, MFF, MFN1, MFN2, MGLL, MGME1, MGP, MIA3, MIF, MINK1, MKI67, MKS1, MKX, MLXIPL, MMP1, MMP10, MMP11, MMP13, MMP14, MMP16, MMP17, MMP19, MMP2, MMP26, MMP28, MMP3, MMP7, MMP8, MMP9, MOG, MOV10, MPC2, MPV17, MPZL1, MRE11, MRPL40, MRTFA, MSH6, MSTO1, MSX1, MSX2, MT-ATP6, MT-ATP8, MT-CO1, MT-CO2, MT-CO3, MT-CYB, MT-ND1, MT-ND2, MT-ND3, MT-ND4, MT-ND4L, MT-ND5, MT-ND6, MTA2, MTERF1, MTFMT, MTMR7, MTO1, MTOR, MTRF1L, MTRFR, MUC1, MUSK, MYC, MYD88, MYH10, MYH11, MYH14, MYH2, MYH3, MYH6, MYH7, MYH9, MYLK, MYOC, MYOD1, NAE1, NAIP, NAMPT, NAP1L1, NCAM1, NDN, NDNF, NDRG2, NDUFAF4, NDUFAF5, NDUFB8, NDUFS1, NDUFS2, NDUFS4, NDUFV1, NDUFV2, NEFL, NES, NF1, NFAT5, NFATC1, NFE2L2, NFKB1, NFKB2, NGF, NGFR, NIPA1, NIPA2, NKX2-5, NKX2-6, NLGN4X, NLK, NLRP12, NLRP3, NLRX1, NMT1, NOD2, NODAL, NOG, NOL4L, NOS2, NOS3, NOTCH1, NOTCH2, NOTCH3, NPHS1, NPHS2, NPPC, NPR3, NPTX1, NPY, NR1H4, NR2E1, NR3C1, NRF1, NRG1, NRIP1, NRP2, NRXN1, NSUN5, NT5E, NTN1, NTRK1, NTRK2, NUDT1, NUP107, NUP133, NUP62, NUP85, ODAPH, OFD1, OGG1, OGN, OLR1, OPA1, OPA3, OPRM1, ORC1, OSGEP, P2RX7, P4HTM, PABPN1, PAICS, PAK6, PAPPA, PAPSS1, PAPSS2, PARP1, PARS2, PAX1, PAX3, PAX6, PAX9, PCID2, PCNA, PCSK1N, PCYT1A, PDE6B, PDGFB, PDGFRA, PDIA4, PDLIM5, PDLIM7, PDSS1, PDSS2, PDX1, PECAM1, PENK, PEX1, PFKP, PGBD3, PHF2, PHF24, PHF6, PHF8, PHIP, PHKG2, PHLPP1, PHOX2A, PI4KA, PIEZO1, PIEZO2, PIGG, PIGO, PIGQ, PIGW, PIK3C2A, PIK3CA, PINK1, PISD, PITRM1, PITX2, PIWIL1, PIWIL4, PKD1, PLA2G1B, PLA2G2A, PLA2G6, PLAU, PLCB3, PLCE1, PLD1, PLOD1, PLP1, PLS3, PLXNC1, PMM2, PMS2, PNP, PNPLA3, PNPT1, POLG, POLG2, POLR1A, POLR2A, POLR2L, POLR3A, POM121, POMC, PON1, POSTN, POU5F1, PPARGC1A, PPIH, PPP1CB, PPP2R2B, PRDM1, PRDX2, PRG4, PRICKLE1, PRKAA2, PRKCE, PRKG1, PRKN, PRL, PRODH, PRPF3, PRPF31, PRPF4, PRPF6, PRPF8, PRTN3, PSEN1, PSMA3, PSMB2, PSMB9, PSMF1, PTDSS1, PTEN, PTGER4, PTGS1, PTGS2, PTH, PTH1R, PTK2, PTN, PTPN11, PUS1, PVALB, PXYLP1, PYGL, QDPR, RAB33B, RAB40C, RAB7A, RAC1, RACK1, RAD23B, RAD51, RAG1, RAN, RANBP1, RANBP2, RAP2C, RAPSN, RARRES2, RARS2, RASSF7, RBM14, RBMS3, RBX1, RCAN1, RCC1, RCC2, RCSD1, RELA, RELN, RESP18, RETN, RETREG1, RETSAT, RFWD3, RHEB, RHOA, RING1, RIPK1, RIPPLY2, RMND1, RNASEH2A, RNASEH2B, RNASEH2C, RNF6, RNMT, ROCK1, ROGDI, RPA1, RPA2, RPL14, RPL15, RPL8, RPS16, RPS23, RPS27A, RPS3, RPS4Y1, RPS6KA1, RPS6KB1, RPSA, RREB1, RRM2B, RTN4, RTN4R, RUNX1, RUNX2, RUVBL1, RYR1, S100A6, S100A9, S1PR2, SACS, SAMHD1, SAP30, SATB1, SC5D, SCARF2, SCD, SCN9A, SCO1, SCO2, SCRN2, SDC4, SDHA, SDHAF1, SDHB, SDHD, SEC24C, SELENOK, SEMA3A, SEMA3C, SEMA3D, SEMA3E, SEPTIN5, SERPINC1, SERPINE2, SESN2, SHANK2, SHANK3, SHH, SHOC2, SHOX, SHOX2, SHROOM3, SIAH1, SIGLEC7, SIN3A, SIRT1, SIRT2, SIRT3, SIRT6, SIX1, SKP1, SKP2, SLC10A7, SLC13A1, SLC19A2, SLC19A3, SLC20A1, SLC20A2, SLC25A1, SLC25A4, SLC25A5, SLC26A1, SLC26A2, SLC29A3, SLC2A1, SLC2A10, SLC2A3, SLC2A9, SLC39A4, SLC40A1, SLC5A3, SLC6A3, SLC6A4, SLC6A6, SLC7A11, SLC7A4, SLC9A3, SLPI, SMAD2, SMAD3, SMAD4, SMAD5, SMAD6, SMAD7, SMARCA2, SMARCA4, SMARCAL1, SMN2, SMURF1, SMURF2, SNAP25, SNAP29, SNRNP200, SNRPN, SNU13, SNX3, SNX9, SOD1, SOD2, SOS1, SOSTDC1, SOX10, SOX2, SOX9, SP1, SP3, SPARC, SPECC1L, SPG7, SPON2, SPOP, SPP1, SPSB2, SQSTM1, SRGN, SRRM2, SRSF2, SSBP1, SSTR3, ST13, ST8SIA5, STAB2, STAT1, STAT3, STC2, STING1, STK11, STOX1, SUCLA2, SUCLG1, SUCO, SULF1, SUPT5H, SURF1, SYNJ2BP, SYNPO, SYVN1, TAB2, TAC1, TAC3, TACO1, TAFAZZIN, TANGO2, TAP1, TAPT1, TBCE, TBX1, TBX2, TBX20, TBX22, TBX3, TBX4, TBX5, TBX6, TBXT, TCEA1, TCIRG1, TEK, TENT5A, TERT, TFAM, TFAP2A, TFB2M, TFR2, TGDS, TGFA, TGFB1, TGFB2, TGFB3, TGFBR1, TGFBR2, TGM2, THAP11, THAP7, THBD, THBS1, THBS2, THBS4, THPO, TICAM1, TIGAR, TIMP1, TIMP2, TIMP3, TK2, TLR2, TLR3, TLR4, TMEM126A, TMEM53, TMEM63A, TMEM70, TNF, TNFAIP3, TNFAIP6, TNFRSF10A, TNFRSF10B, TNFRSF10D, TNFRSF11A, TNFRSF11B, TNFRSF12A, TNFRSF18, TNFRSF1A, TNFRSF1B, TNFRSF6B, TNFSF10, TNFSF11, TNMD, TNNC2, TNRC6A, TOE1, TOP2B, TOP3B, TP53, TP53BP1, TP53RK, TPK1, TPRKB, TRAF6, TRAPPC1, TRAPPC11, TRAPPC12, TRAPPC2, TRAPPC3, TRAPPC4, TRAPPC6B, TRAPPC8, TRAPPC9, TREM2, TREX1, TRIAP1, TRIB1, TRIM16, TRIM21, TRIM28, TRIM55, TRIP11, TRMT2A, TRMU, TRPA1, TRPC6, TRPM6, TRPS1, TRPV1, TRPV4, TRPV6, TSFM, TSLP, TSSK2, TTC7A, TTN, TUBA8, TUBB3, TUBB4B, TUBGCP5, TUBGCP6, TUG1, TWIST1, TWIST2, TWNK, TXNIP, TXNRD2, TYK2, TYMP, TYR, U2AF1, UBA52, UBE2D3, UBE3A, UBR3, UBXN1, UCHL1, UFD1, USP11, USP14, USP15, USP9X, UTY, UVSSA, VCAM1, VCAN, VDAC1, VDR, VEGFA, VEGFD, VIM, VIP, VPS28, WAS, WDR4, WDR5, WDR62, WDR72, WDR73, WDR81, WDTC1, WFS1, WIF1, WNT1, WNT3A, WNT5A, WRN, WSB1, WT1, WTAP, WWP2, WWTR1, XIAP, XPA, XPC, XPO1, XYLT1, XYLT2, YAF2, YAP1, YRDC, YTHDF1, ZAP70, ZBTB20, ZDHHC8, ZEB1, ZFP30, ZFPM2, ZIC1, ZIC3, ZIC5, ZMPSTE24, ZNF592, ZNF74, ZNF804A, ZRSR2
Column: 13018_2025_5863_MOESM1_ESM.xlsx-GeneCards-Supplementary_Table_4_IVDD_related_genes_from_Genecards

Paper: PMC12049772
